Gene lists read by software from the paper's tables and supplementary files (Rummagene). Names were converted to human gene symbols, whatever the organism studied; row order is not kept.

Genes (18): ANPEP CD14 CD19 CD2 CD22 CD24 CD33 CD34 CD38 CD4 CD5 CD7 CD8A FCGR1A FUT4 KIT MME PTPRC
Column: fonc-11-631594.nxml--Antibody
Caption: PER-826, PER-785, and PER-910, corresponding with the immunophenotypic classification from the original patient ( **Table 2**)  Immunophenotype of primary patient samples and corresponding cell linesCD1aCD2iCD3CD3CD4CD5CD7CD8CD10CD11bCD11cCD13CD14CD15CD19CD20iCD22CD22CD24CD33CD34CD38CD45CD64CD65iCD79aCD117HLA-DRiLysozymeiMPOiIgMIgMiTDT

Genes (19): ANPEP CD14 CD19 CD2 CD22 CD24 CD33 CD34 CD38 CD4 CD5 CD7 CD8A FCGR1A FUT4 KIT MME MPO PTPRC
Column: Table_1.xlsx-Sheet1-Unnamed_1
Caption: for immunophenotyping with a BD LSRFortessa™ X-20 flow cytometer (BD Biosciences, CA, USA) ( **Supplementary Table 1**)  Click here for additional data file

Paper: PMC8082024
